Source: Rummagene, which extracts columns of genes from supplementary tables. Genes are given as human symbols even where the study used another organism, and not in the table's order.

Genes (11): ALK, APC, BRAF, EGFR, ERBB2, ERBB4, FBXW7, HGF, MET, PIK3CA, RB1
Column: 12885_2018_Article_4733.nxml--Unnamed_0
Caption: mutation were marginally statistically associated with poor OS in all patients (hazard ratio (HR) **2**  Factors associated with overall survival in univariate and multivariate analysesFactorsAgeMaleSmoking statuscTcNNACHER2METEGFRALKHGFp53PIK3CAAPCERBB4FBXW7BRAFRB1

Genes (38): ABL1, APC, ATM, BRAF, CDH1, CSF1R, CTNNB1, EGFR, ERBB2, ERBB4, FBXW7, FGFR1, FGFR2, FGFR3, FLT3, GNA11, GNAQ, GNAS, HNF1A, IDH1, JAK2, KDR, KIT, KRAS, MET, NOTCH1, PDGFRA, PIK3CA, PTEN, PTPN11, RB1, RET, SMAD4, SMARCB1, SMO, STK11, TP53, VHL
Column: 12885_2018_4733_MOESM1_ESM.xlsx-raw_data_of_mutations-Unnamed_12
Caption: cases because of poor sample condition. Thus, data on genetic alterations were available for **1**  All raw data on somatic mutational analysis by TSACP. (XLSX 38 kb)

Paper: PMC6097210
